Paper: PMC8547631
Source: Rummagene, which extracts columns of genes from supplementary tables. Genes are given as human symbols even where the study used another organism, and not in the table's order.

Column: pone.0258741.s002.docx-0-GeneSymbol
Caption: we obtained the 210 autophagy genes from the website www.autophagy.lu/project.html, which were provided in **S1 Table**  A total of 210 autophagy genes.(DOCX)  Click here for additional data file
Genes (70): RHEB PTK6 BAX RAB11A EEF2K TP53INP2 ARSA TSC2 SAR1A ATG2B SIRT2 RAB7A MAP1LC3A SH3GLB1 USP10 MAPK3 GNAI3 PRKCQ NLRC4 TP63 FKBP1A MAPK1 NAMPT GABARAPL2 MAPK9 ATG16L1 BNIP3L CHMP4B EIF2AK2 ULK2 MAPK8 PEX3 CHMP2B TP73 LAMP2 ITGA6 CASP8 SIRT1 APOL1 WIPI1 ATG5 PPP1R15A ATG4A CX3CL1 BID VAMP3 BAG1 MAP2K7 CFLAR IKBKB HDAC6 NCKAP1 BAK1 RPS6KB1 TM9SF1 HIF1A HSP90AB1 PRKAR1A DAPK2 BIRC5 GOPC PIK3C3 ITGA3 FAS ST13 MBTPS2 CAPN1 CCL2 HSPA5 RB1CC1

Column: pone.0258741.s002.docx-0-GeneSymbol_1
Caption: we obtained the 210 autophagy genes from the website www.autophagy.lu/project.html, which were provided in **S1 Table**  A total of 210 autophagy genes.(DOCX)  Click here for additional data file
Genes (70): RAB5A NKX2-3 ARNT CASP1 VEGFA ITGB4 GAPDH HDAC1 BIRC6 HSPA8 ATIC TP53 BNIP1 CAPNS1 CD46 VAMP7 CXCR4 CDKN1B EIF2S1 RB1 SESN2 RPTOR IFNG MAPK8IP1 CDKN2A ATF4 ATG2A ATG4C DNAJB1 PARP1 ATG4D CAPN10 CAMKK2 FKBP1B RAC1 ATF6 KLHL24 CDKN1A PEX14 ERBB2 EDEM1 NFKB1 CTSD ATG12 PELP1 TNFSF10 FOXO3 MYC BECN1 CCR2 DRAM1 NAF1 RAB1A CANX NPC1 EIF4G1 CALCOCO2 NFE2L2 PRKAB1 AMBRA1 ARSB MAP1LC3B ATG3 EGFR DNAJB9 ITGB1 GABARAPL1 STK11 ULK3 RAF1

Column: pone.0258741.s002.docx-0-GeneSymbol_2
Caption: we obtained the 210 autophagy genes from the website www.autophagy.lu/project.html, which were provided in **S1 Table**  A total of 210 autophagy genes.(DOCX)  Click here for additional data file
Genes (70): SERPINA1 ATG10 ATG16L2 ZFYVE1 GABARAP ERN1 CAPN2 BCL2 SQSTM1 SPHK1 GAA ATG9B P4HB DAPK1 DIRAS3 MLST8 PEA15 PINK1 EIF4EBP1 BAG3 DDIT3 CASP4 MTMR14 PRKCD TBK1 BNIP3 ITPR1 SPNS1 GRID1 NRG1 ATG9A NRG2 LAMP1 IL24 CLN3 RELA DLC1 IRGM IKBKE WDFY3 TSC1 FOS TMEM74 NRG3 ATG4B ATG7 KIF5B EEF2 NBR1 MAP1LC3C HSPB8 RGS19 CASP3 WDR45 RAB33B GRID2 HGS FADD RAB24 PTEN UVRAG FOXO1 CTSB MTOR PIK3R4 WIPI2 EIF2AK3 BCL2L1 ULK1 TUSC1
